Paper: PMC12203874
Gene lists read by software from the paper's tables and supplementary files (Rummagene). Names were converted to human gene symbols, whatever the organism studied; row order is not kept.

Column: mmc1.docx-0-Gene_name
Genes (27): CARD10, CCND3, IRF6, CSN1S1, ATP6AP2, FABP3, MFGE8, ATF3, BCL6, TUBA1C, PTEN, PALMD, LDB1, ABCC9, RPL27A, PLIN2, ZMIZ1, SLC7A5, ACSS2, CHP2, RPL23A, MORN4, CSN2, BTN1A1, PPARA, EGFR, NMI
